Paper: PMC11543879
Gene lists read by software from the paper's tables and supplementary files (Rummagene). Names were converted to human gene symbols, whatever the organism studied; row order is not kept.

Column: mmc2.xlsx-Sheet1-Table_S1_Primers_used_for_RT-qPCR
Genes (9): EHF EREG FGFBP2 GAPDH HSPB3 MELTF SALL3 STAR TARP
